Paper: PMC4364331
Gene lists read by software from the paper's tables and supplementary files (Rummagene). Names were converted to human gene symbols, whatever the organism studied; row order is not kept.

Column: 12864_2015_1403_MOESM4_ESM.xlsx-Sheet1-Genes
Genes (211): ZNF25 PGF ANTXR2 CLIC1 KIF23 LPCAT1 COL22A1 DLGAP5 PDCD1 TMEM204 SPP1 CDC25A TMED3 CDC20 FUT4 COL18A1 NDC80 CDT1 B4GALT4 FAP OGN MEOX2 SNPH COL11A1 MEX3A NID2 PCOLCE LOXL1 PAMR1 SDC3 KIF4A SPC24 CERCAM PBX3 COL5A2 PCLAF SRGAP1 ASNS THBS2 POGLUT2 HELLS TACC3 CNN2 SEPTIN5 KLHL42 TOP2A PTTG1 GNAI2 CEP78 EPHB2 CCNB1 CREB3L2 PAPSS1 OAF IQGAP2 TWIST1 CCNB2 SERPINF1 CEP55 SPARC HAS2 DKK3 SLC30A4 COL16A1 YWHAQ C1QTNF3 TGFBI FBXL7 ANXA5 UGGT2 CNN3 DSEL DDHD1 SPRED1 PYCR1 COL1A1 NEIL3 NRXN2 PBK PTN LOXL2 SPDL1 E2F2 UST RCN3 SFRP4 LPAR1 ESCO2 DSE SH3PXD2B SEPTIN9 RRM2 FOXM1 E2F8 SLC17A5 CSRP2 TNC LXN RARRES1 FNDC1 CNTN1 GAS2L1 CCNA2 MFAP2 WDHD1 PRDM8 HMGCR TMEM45A SNAP91 EMILIN2 TPBG FKBP7 GEM TUBB6 FN1 ADAMTS9 CDKN3 DDR2 CHEK1 SEC24D ROBO1 KHDRBS3 SCARA3 MAP1B CREB5 CKAP2 PRND KCNQ1 ZNF275 E2F1 NECTIN3 CSRP1 CSDC2 CRABP1 ADAMTS2 USP13 CDCA2 SERPINB8 DOC2B COL12A1 ANOS1 BGN MATN2 ANLN RND3 PRR11 TIAM1 TP53I11 CTHRC1 DBN1 TRAM2 ABR TCEAL9 PGRMC1 KNL1 LPIN2 MAN2A1 CILP2 TUBB2B ARHGEF17 TNFAIP6 EFS CENPF PLK4 COL3A1 EIF2AK3 SDC1 KIF20A SPC25 TENT5A PHLDA1 GJC1 SPATS2 CCNF ATP10D ADAM12 CMTM3 ECM2 COL1A2 BRCA2 HDGFL3 CDCA3 SLC7A5 MKX MND1 KDELR3 TAGLN2 NPTXR SNAI2 FSTL1 FBXO5 LDLR JAZF1 CENPE KIF15 CD276 MTCL2 PXDN POSTN CDC6 SERPINH1 ADGRA2 THBS3 PDE5A SYT17 RTKN MAGEL2 ADGRG2 ARL4C MMP2 MAPK8IP1

Column: 12864_2015_1403_MOESM6_ESM.xlsx-Cell_cycle_related_ECM_genes-Gene
Genes (19): POSTN SH3PXD2B RIC8A EFEMP2 SDC3 ITGA8 ADAMTS2 COL3A1 LOXL2 SPP1 DCN COL6A6 ILK COL5A2 ITGA11 ABI3BP TGFB3 P3H2 SERPINH1
